Paper: PMC3496829
Source: Rummagene, which extracts columns of genes from supplementary tables. Genes are given as human symbols even where the study used another organism, and not in the table's order.

Column: v1.xml-Table_2-Gene
Genes (5): DIO2, FGF2, FGFR1, SLC6A3, TH
